Paper: PMC10879412
Gene lists read by software from the paper's tables and supplementary files (Rummagene). Names were converted to human gene symbols, whatever the organism studied; row order is not kept.

Column: Data_Sheet_1.xlsx-Supp_Table_1-Unnamed_3
Genes (1959): F9, CCT6A, CNN2, CAMK2B, IPO9, PON1, DNAJA4, CALR, ARPC5, DDB1, PPIB, EIF4G1, DHX9, STRN, RPS15A, CP, GSTM2, TGFB1I1, SUSD5, ATP1A3, EEF1A1, RPSA, GRB2, EEF2, PTGES3, CTTN, SERPINA10, NUDT2, STAG2, SERPINB6, SDF4, RHOG, AGRN, ITGB6, NMT1, H3C1, GPHN, UBXN1, ADD1, DNPH1, TANGO2, PRPS1, ALB, INHBE, WDR81, PDCD4, ILF2, PRKAR1A, ARHGDIB, TWF2, TMPO, ILK, FAM3C, APCS, OSBPL8, ANGPT1, ADA2, ICAM3, JCHAIN, STK24, HLA-B, NDEL1, COPA, DCTN1, GPCPD1, GP1BA, CALM1, APOC4, PPP2R2D, CTSG, ARHGAP1, DIS3L2, RPS13, COG4, COPS4, GSTP1, HS3ST3B1, CYRIB, NDST1, SHFL, SPAG9, ARIH2, MMRN1, DMBT1, DHX15, ENO3, NAE1, ITGB2, OGN, CNPY4, LECT2, CNDP1, VCP, HRC, TLL1, SRSF1, MAN1A1, BOLA2, NAXD, CDHR2, ARHGAP9, AZGP1, PCMT1, PFDN5, PKHD1L1, EIF3B, PSMD11, TMBIM1, CTBS, FAM114A1, ATP2B4, FTCD, H1-2, DBH, HMGB1, MAN1A2, SARNP, GOLM2, SPARCL1, CDHR5, CD14, FABP5, CKAP5, HSPA1A, TPI1, ITGA6, CYB5R3, KRTDAP, LGMN, PPBP, CTSL, FGG, EIF3G, DKK3, MGAT2, MYO1F, MBL2, LRP2, HPR, S100A1, PDIA6, LTBP3, MAMDC2, FLNA, HS6ST3, PRKACA, RAB8B, S100A14, COL6A3, RAB14, RPL11, PDIA4, SCFD1, SUMF2, MTHFD1, CAPZA2, PHPT1, RAP1GAP2, KIAA1586, FGFBP2, C6orf120, SCRN1, TAOK3, ACY1, TLL2, PCDHB15, PRUNE1, HMGB2, EGF, CDH15, COPS7A, PLXNB1, AP1B1, AEBP1, MMP25, COPS2, RAB5C, HS3ST2, EFEMP1, LMNB2, HPCAL1, ACBD3, NUCB1, APOB, TSPAN14, F8, HNRNPA2B1, KRT8, PGK1, PRDX3, ADAMDEC1, NRP1, PSMD1, CHST12, AMPD3, RAN, EIF5A, NUDT5, EIF4E, NCAN, AHCY, UBE3C, TARDBP, IDH2, DNASE1L3, VCL, ABCF1, OAF, MLEC, SERPINA1, ALOX12, EFEMP2, TNPO3, ARHGAP45, TCP1, FAM180A, PSTPIP2, FMNL1, AP3B1, CSF1R, HLA-DRA, HLA-C, MATN2, LCAT, LSM3, GPNMB, CPA4, TPM4, BIN2, COL11A2, PTPN6, STK10, CARD9, RPA3, CORO1C, CCT6B, C4A, ANXA6, SERPINA7, ELMO1, SUCO, STRAP, CFHR1, FIBP, MMP9, PPM1F, CELSR2, NIT2, FBP1, HSPBP1, CPXM2, ZYX, ADD2, WAS, PSMB5, F11, DIPK2A, KRT76, FCMR, CDH11, PON2, ECM2, PCSK5, CCDC126, EIF4A1, NHERF1, PCSK2, ITM2B, UBA2, ITGAL, NPM1, PREX1, EHD4, BTD, DPP3, SPON2, UPB1, TMSB4X, DAG1, ANKRD13A, PAFAH1B2, INF2, BGLAP, VPS4B, CFP, GARS1, GP1BB, NRDC, RILP, ADAM15, SAA1, NOTCH2, CEMIP, MYG1, TNNT1, TOR2A, PSMB1, STOM, USO1, GSTO1, PPIA, PMEL, PSMC6, SLC25A11, ACTR3, PEPD, PTPRC, RAB11B, U2AF1, SKAP2, VCAM1, CCT7, HECTD3, RPS7, DSG1, TF, EIF3CL, RPL4, HSPG2, C6, ARHGEF6, SDHA, PTPRZ1, MAP2, PPP1R12A, SCGB3A2, MPST, G3BP2, LEP, PCDH15, DYNLT1, PRRC1, SERPING1, ARHGAP6, QSOX1, CSF1, MYL12B, MTMR14, ADAMTS1, F5, PRDX4, LUM, PPP2R5A, GMFG, GDI2, SULF2, IGFBP5, HBM, TTC17, DSP, PLAT, SPTB, TXNDC5, NIBAN1, B3GALNT1, GAS6, MARCO, EIF3E, KIAA1549, H2AC11, LRP1B, RAB7A, PCYOX1, HMCN2, COL18A1, DYSF, ITGB5, COPB2, PADI2, ASGR2, MYL4, APOA2, YWHAH, RPL29, NBEAL2, SNRPD1, PGD, C9, COL5A1, STX4, PLEKHF2, LGALS3BP, NME1, IL18, BRK1, RPLP1, PLIN1, VPS4A, GAA, HYAL1, DDX3X, PRAP1, MYO5B, FLT4, PGA3, RNH1, NHERF2, CTNNA1, P4HA1, TNR, SBSN, NCKAP1, APOBR, PDGFD, STXBP2, CFB, PA2G4, SCGB1D2, CTSC, CLNS1A, HNRNPC, CCT8, TAC3, HSP90AB1, ARPC3, CAB39, ESM1, FBLN7, CAT, SERPINB3, CILP2, RAB18, DBN1, TMPRSS13, ITLN1, NRP2, WDR44, CAMK1, DSC1, VCAN, MNDA, DCTN2, ALDH9A1, EPB41, PHGDH, PIP, CNPY2, RPS25, HCLS1, TXNDC15, RCN1, PSMA2, PSMB6, KCTD12, PSMD5, GYG1, NUCB2, GOLIM4, API5, ST6GAL1, CCL18, LRRC59, CAPZB, GCG, CETP, TNPO1, C1QC, MTTP, FAM114A2, MMP2, H1-3, NEDD4, CAPN2, AHCYL2, ACTR2, GSR, CAVIN1, IL7R, RASAL3, CD34, FAM177A1, PSMC2, FGR, PSMA1, TGFB1, PRSS3, MMP1, EBI3, IPO5, CLINT1, MYL6, XPNPEP1, RASGRP2, AHNAK, BLMH, ECE1, CD44, SERPINE1, KPNA6, IQGAP1, YOD1, RAB35, MINDY3, IGFBP6, PSMB9, HSPA5, SRPX, PIK3R3, CDH6, MYH2, ROCK2, TIMP1, XRCC6, SEL1L, MMP19, ZNF559, ALDOA, COPG1, RAC2, SERPINI1, SERPINE2, MAGOH, UBAC1, PEF1, TTN, IMPA1, PDAP1, LMNB1, B4GALT1, RTN4, KLC1, HYOU1, PCDHB14, P4HB, FGA, LRP6, TGM5, OLA1, MXRA5, PKN1, BCR, FCGR3A, COL4A2, ITGAE, FGFR4, ANXA11, TOR3A, EIF3L, OGFR, RRAS, ITGB1, COL12A1, NCAM1, CSTA, GDF2, GNL1, CDH8, HSP90AA1, NUCLEOLIN, MFAP4, PLTP, ALOX12B, CANT1, PSME1, FGD3, FGFR1, SERPINA3, NEU1, NAMPT, CAMK2A, GNB2, ESYT1, EEF1G, LAMA4, NOTCH1, H4C1, NT5E, EIF2AK2, ARL8A, COPB1, KIF5B, PLCH1, ENOPH1, NAPA, C1orf56, CIAO1, ITGA2, VWF, ALDH1A1, TGFB2, PRKCD, SERPINA4, TUBA4A, TOM1, DNM1L, CRP, GPX3, GNAQ, NOTCH4, KRT2, HPX, HLA-A, LMAN1, NAP1L1, GNA13, STAT1, EHD2, LRP1, GALC, EIF1AY, GAL3ST1, HSPA9, HNRNPH1, CCT2, LAMA5, PLIN3, APOD, POF1B, TNNC2, MSN, PTK2B, UTRN, ASPN, PSMC4, CD2AP, RAB27B, THBS1, HSPA6, ASL, SAA4, ATP5F1B, ACLY, SIL1, S100A6, COTL1, SCPEP1, CAPNS1, PCDHGA10, PRCP, HP, MEST, F11R, ARPC1B, SCUBE1, GNB1, ACTN3, CD209, SSC5D, PSMD12, LOX, SCUBE2, YWHAG, ITGBL1, PADI4, SLC25A5, C3, RPN1, TTYH3, THBS2, MATR3, ARHGAP4, EIF2S1, CPPED1, TXNL1, MACROH2A1, SLC3A2, KRT31, LRBA, MTURN, PCDHAC2, PSMA4, PTMA, LZIC, ETFA, AKR7A2, ANTXR2, PSMC5, RAP1B, FAM20A, PSMC3, TRIP12, CDH1, YWHAE, SERPINC1, AARS1, TKT, CES2, FIS1, CFHR4, GP6, SOD2, CDH3, WNK1, RCN3, ASPH, CILP, TUBB4B, HBB, PAPPA2, SELENOO, OXSR1, HSPH1, OLFM4, CDH19, RPS17, PDIA5, TYMP, IPO7, BCL2L13, SFTPB, DCPH1, DARS1, MAN1B1, CDH23, PROZ, OMD, CFL1, ASAP1, NAGLU, HDGF, C1S, TUBA1C, IGLL1, PTPRA, VPS26B, UNC45A, PF4, SYNCRIP, KRT5, KRT10, COL3A1, DEK, PYGM, SERPINF2, HFE, RIMOC1, TPM3, SPMIP8, DDRGK1, ACTBL2, LIMS1, GC, ADGRG6, RAB10, TGFBI, MIA3, ATP6AP1, MSLN, LAMP1, IGFBP3, PLG, FGL2, SGTA, GNG11, GXYLT1, PCDHGB5, DENR, CIB1, GPC6, ANP32E, PURA, CRTAC1, PSMA5, DOK3, PCSK9, RPS16, THBD, C1QA, SRC, PLXNB2, FNTA, UGGT1, DYNC1H1, DEFA1, EHBP1L1, ARF5, GSDMA, CAPRIN1, EZR, ACAA1, LGALS3, ANXA5, LAMC1, PRPSAP1, HS1BP3, RPS10, LMNA, COPS6, PARVB, TTLL12, NPNT, SH3GL1, PCDH12, PSMB2, ISLR, EMILIN1, ABI3BP, RIC8A, ORM1, LSP1, GMPPA, PPP1CB, S100A8, PFN1, F10, DNAJA1, COPZ1, MST1, CST6, PIP4K2A, ERP44, ANPEP, WASF2, KRT19, TNXB, IGFALS, PYGB, GPT, DNAJC3, CAMK2D, NADK, EIF3J, NPL, HINT1, ANXA1, FCN2, HMGB3, MAPRE1, SNX18, PPA1, TXNDC17, PLCB2, FARSB, IDH1, WDR1, NID2, CHAD, EEF1B2, F12, YWHAB, APRT, CD81, ACTA2, CNDP2, MYO18A, COPE, CSPG4, PCOLCE2, CDH16, TBCEL, KPNB1, SERPINA11, GPLD1, LBP, TUBB2A, PRG2, PSMA3, PPP1CA, FAT4, SYTL4, MDH2, MFGE8, ARFGEF2, NCF2, EIF3F, ARHGEF1, DDX39B, TNFSF13, PDIA3, UBA7, KRT3, LGALSL, C1QB, METRNL, PTPRK, NOTUM, ARHGAP18, RBM8A, PCDH19, CTSA, PPP1CC, SERPINB7, STXBP3, COL6A2, VPS29, PIBF1, GOLGA8J, VWA1, SLC4A1, HNRNPA1, PODN, PCDHGA12, TPST2, MTPN, NES, COPS7B, ACTG2, IQGAP2, CAST, CDC42, BID, PLA2G12B, SLC44A1, BPIFA1, APOC1, ADH4, PSME2, MOB4, NCS1, PDE12, PRG3, FSTL3, TTR, C3orf85, APLP1, RSU1, ATP1B3, FAT3, PDGFRB, NT5C2, FHOD1, PPT1, TUBB4A, NHLRC2, CD9, LIPC, CGREF1, YBX1, NOTCH3, NALCN, RBP4, LGALS1, LAMB1, GPC5, CYFIP2, MMP10, CDH13, XYLT1, PLXDC2, CBX3, ANGPTL6, KPRP, CYP39A1, ZNF358, TRAP1, ERAP1, SPI1, ATG3, PSMF1, SEMA6B, RPS6KA3, SNRPF, SFTPD, LAP3, MICAL1, GPI, TNC, UGP2, CD37, SELENBP1, TGM2, LRP5, GFUS, ARHGAP25, UGDH, PLA2G7, ST8SIA4, PPM1A, KIF2A, ATXN2L, HBD, FBLN5, HRG, ATG7, S100A4, BST1, PLCB1, ANP32A, LYN, UBE2H, SVEP1, GRK6, PDCD6, SHBG, H2AX, CRISPLD1, DIAPH1, FGL1, SEPTIN2, PPME1, EIF3A, PZP, DSC2, LY6G6F, XPO1, SERPIND1, ARCN1, ST13, BCHE, MMP3, USP9X, USP11, PAK2, PPP6C, MINDY1, EXTL2, LYVE1, PNP, TIMP3, RANGAP1, FGB, GLRX3, CFD, AKAP12, C2, PSMB3, LTBP2, H2BC12, CLU, HPSE, PRPSAP2, GBA1, NEK9, A2M, PRTN3, GNB4, GNAI3, F13A1, FTL, GANAB, NELL2, NCF4, ANXA2, PFDN4, MYCBP, SLK, APOH, ROCK1, MAP2K3, PSMB4, EIF3M, F2, F13B, OSBP, CLSTN1, SKIC8, SAR1A, OLFML1, ST3GAL6, S100A9, PLA1A, ICAM1, JAG2, EFHD2, ANGPTL4, VGF, ACO1, PRMT5, LCN2, RPS18, GDI1, FN3KRP, PECAM1, LASP1, MAN2A2, ACE, ACTB, C1RL, FURIN, SPARC, CHMP4B, RPS4X, B2M, PRDX6, KRT9, OLFM1, TPM1, PAIP1, KRT73, GBE1, YARS1, HGFAC, PACS1, USP15, DBI, HMBS, CKB, CFHR5, OLFML2A, FKBP15, PPM1B, PRSS2, CHST14, CAPZA1, ELOC, APOF, TNNI1, ASS1, SEPTIN7, SPACDR, MAN1C1, OIT3, FCAMR, TSG101, ATIC, OSBPL9, PON3, RAB33B, RPL12, CD36, C8B, HABP2, ANTXR1, ENPP2, ASAH1, SLIT1, S100A7, PLOD1, EFCC1, NRXN3, FAT1, HTRA1, PAFAH1B3, ASPRV1, IL1RAP, FLII, PACSIN2, ACAN, SPATA17, CS, CD84, LDHA, ZG16B, STAT2, RNASE4, PLEC, PCDH7, PSAP, HPRT1, ALKBH7, PROS1, CARHSP1, NUDC, TXNDC12, UBR4, AHSG, RPL13A, RCAN1, S100A12, BPIFB1, MYCT1, TOE1, SRSF5, TNNC1, FAH, VAT1, ARG1, IGFBP2, B3GNT2, APPL2, ENTPD5, PPP3CA, PGM3, TWSG1, HSPA8, PFKL, DCHS1, LGALS7, MEP1B, TPST1, TNFAIP8, GSN, RAB5A, KRT15, LRP8, LDHB, SPP1, GCA, TALDO1, ELOB, EIF3D, COLEC10, IPO4, ARF1, NT5C3A, SPTA1, LRRC57, EPS15L1, PSMD4, PCDH1, HEXB, H6PD, APOA4, MIF, PEBP4, SULT1A3, CA1, TNFAIP6, SEPTIN5, NIBAN2, BABAM2, MIA2, GNPTG, SULT1A1, RPL23, DYNC1I2, GMIP, DPYSL2, GLIPR2, KCMF1, HEG1, G6PD, PRKACB, CTSH, CPNE3, BMP10, HSD11B1, LRRC47, LCP1, INHBC, MGLL, CD248, SKP1, VIM, EIF3K, FETUB, WDR91, LAT, UBA6, ITGB3, MAN2A1, CST3, PSMA6, PGLYRP2, NCK2, FUCA2, RHOA, OS9, GYS1, F7, FBLN1, GSPT1, TMOD1, DSG2, ARHGAP31, CA2, MASP2, A1BG, ENO2, PKDCC, PYGL, NSRP1, RANBP1, TUBB6, HAPLN1, CYB5A, SRGN, GPX1, CHPF, SEZ6L, PCDHGC3, ARPC2, STIP1, RAB1A, LAMTOR1, IGFBP1, PCK1, CLEC11A, CAND1, CALML5, ITIH4, ACTN4, ARSB, DCD, BZW2, TNN, APOC2, PRDX2, RPL8, COL15A1, TPT1, MYO1G, PSMB10, CD99, TGM1, COPS9, PBLD, AP3D1, PCBP1, BLVRB, USP7, CRH, C8G, CRELD2, RPLP0, PRSS23, PPP2CA, GGH, PLS3, LRRFIP1, TUBB, LAMP2, MINPP1, H2AC4, LTF, HAPLN3, LMAN2, ADSL, VPS26A, THG1L, CPB2, UBA5, MEGF6, HHIP, LPL, PODXL, RELN, JUP, CTSW, PTPRB, GLG1, PPA2, PRG4, HEXA, BORCS6, HNRNPUL1, PCDHB16, CDH5, TMEM59, G3BP1, C1QTNF3, UBA1, ADAMTSL4, SELP, RALA, FN3K, NAPSA, FTH1, ADAMTS8, WARS1, CLTC, BORCS5, RELCH, FES, PCDH17, NEXN, CFI, ASGR1, COL1A1, ALDOB, CYTH2, PTPRF, SSB, TFRC, KRT14, CPN2, CCT4, FCN3, ARF6, PPEF1, VPS16, SLC2A1, PDCD10, PCDHGC5, CD93, ADGRG3, PCDHB2, PPM1L, TXN, OSTF1, SDC1, RHOC, TFPI, ABI1, YWHAZ, MYL9, CSRP1, CD5L, PSMD3, ITIH3, CDSN, ARHGDIA, HAL, CISD2, IL27, CAMP, P4HA2, RAB11FIP1, UFM1, NACA, TGFBR3, BLM, OSBPL11, S100A16, ATP5F1A, PSMD6, KPNA3, KRT1, RMDN3, TXNDC16, GP5, ACP5, CHGB, RASA3, ACTR1A, DMTN, SRSF7, LOXL3, PLOD3, MRM3, KRT17, OLFML3, ANO6, RAP2C, CR1, DMXL1, KBTBD13, TREML1, PLIN4, PPP2R5B, C4BPB, PSMA7, NAGK, KAZALD1, DPT, DNM3, PLEKHO2, RANBP3, ADIPOQ, HLA-DRB3, APLP2, CRISPLD2, COL1A2, MGAT4B, ARAP1, CPE, EIF5, APMAP, UGT2B4, FAF1, FERMT3, NEO1, GNAZ, KIR2DS1, UFL1, IGF2R, HNRNPUL2, DDI2, FBXO7, IGF2, GAL, ALOXE3, SNED1, PSMB7, UBASH3B, SDCBP, IHH, CAPN1, PPP2R1A, PAPPA, HNRNPK, PSMB8, FSTL1, PTPN12, APOE, FAM20C, FAT2, LTBP1, RPL17, RAB8A, STRBP, CCN2, XYLT2, LCP2, COPS3, RPLP2, NPW, RAB6D, TFG, ITGA7, GPS1, ETF1, PTPRJ, SH3BGRL3, MMRN2, CDC37, DRAP1, IGBP1, CYFIP1, RPS9, CAP1, STK26, FCN1, RAC1, PRKCSH, ARF4, CSNK1A1, PSMD2, LIPG, DMKN, SLC2A3, CTSD, PLXDC1, FBLN2, ANXA3, RPL7, FN1, AKR1C3, ESD, APOL1, SNAP23, RARRES1, ANP32B, HRAS, HAMP, POSTN, PPP6R3, ICAM2, GNAI2, NOL3, LYZ, EMILIN2, MRC2, ERO1A, PODXL2, CTSB, COMT, SSC4D, SERPINA6, OSBP2, GLB1, MAP1S, GPC4, RAB1B, ITGA2B, EIF4G2, RAB5B, SERPINB12, SNX6, COL6A1, RNF123, SDC4, SAA2, KLKB1, CHRDL2, SPON1, GCLC, SELENOP, AMY1B, PABPC1, SERPINA5, CUL1, ALDH1L1, ARPC4, LPIN2, CHST7, DNASE1, CDC5L, NPEPPS, RAB3GAP2, SNRNP70, ECPAS, PF4V1, C4B, PTPRG, NOMO3, DBNL, DNAJB2, CCNDBP1, MPO, LPA, FST, ADGRF5, CPS1, TUBA8, ADGRE5, RARRES2, TSKU, PCSK1N, STX11, PFKP, CA6, DSG3, USP47, RBBP4, ELN, BTF3, EIF3I, SNRPE, YWHAQ, PKM, SNCA, PDLIM1, LIPA, EEF1D, CD109, VLDLR, ATP6V1A, ANGPTL3, DSTN, MRC1, HMCN1, VASN, KRT78, BPI, PNLIPRP1, PLEK, PAEP, C8A, GLA, PPP1R11, GPC1, TGM3, RO60, GALNT2, STK4, SERPINF1, MGP, CD59, ACP1, ITIH5, CORO7, PPP1R7, LRG1, APOM, AMBP, HUWE1, NSFL1C, DNAJB11, MOB1B, GCLM, RAP2B, MGAT1, FCGBP, SETSIP, MYL1, TAGLN2, TUBB3, CALU, TPP1, ADH1A, U2AF2, CRLF3, PRDX5, CUTA, PAK1, PRKAR2A, STIM1, DOCK2, CFH, KRT80, VEGFC, TPM2, MYH7, ADAM10, TSPAN9, C16orf54, NID1, STX7, GET3, CTPS1, BTK, EPS15, UXS1, BGN, CSTB, PCSK6, SLC22A9, GPX4, ABAT, ERBIN, CHST13, OR5K1, CASP14, AKR7A3, IGLL5, KRT6A, TKFC, KXD1, EVI2B, MVP, TGOLN2, ESAM, ITGAV, C1R, CCT5, PROCR, SCGB3A1, ANXA7, BASP1, PSMC1, VMO1, PTX3, C1QTNF9, OLFML2B, DSC3, CCT3, CHMP6, GUCY1B1, SELL, MAPK14, PDXP, HSPA13, ANKRD44, CHST3, TJP2, CSE1L, UGT2B7, C5, ENO1, EPB41L2, EML4, ORM2, S100B, HBA1, ATP1A1, PGM1, AZU1, PCDH10, COLEC11, PCDHGB3, EIF2S3, CAVIN2, CHID1, COPS8, S100A11, TG, FGFR3, GALNT15, RAD23A, MASP1, CDHR1, SERPINB1, RAB2A, AFM, CAMK2G, POR, GP9, CORO1A, SPP2, CPN1, GOLM1, FTO, SEZ6L2, CPNE1, CPA1, RCSD1, HSPB1, SORL1, SMPD1, PAM, PDGFC, TIMP2, PDLIM5, RUVBL1, APOA5, MYLK, HSPD1, THEMIS2, MOGS, TUBB1, ACTN1, PDCD6IP, NDNF, MYH9, SUB1, AGT, UNC13D, OPTN, HNRNPU, FCER2, CLEC3B, FUT8, NCKAP1L, OTUB1, RCN2, THBS3, CHGA, DNAJA2, LAMA2, FYB1, LSM5, TOR1A, KRT23, RNASET2, SPTAN1, PPP6R1, COMP, PBDC1, SNX2, VPS35, SAR1B, RNPEP, EHD1, QPCT, NPTX2, AOC3, APOA1, PGRMC1, METAP2, CES1, LTBP4, KRT16, NRBP1, IGFBP7, FDPS, GLO1, ASAP2, H1-5, ITPA, MYL11, GAPVD1, PPP3R1, RAB32, IDE, PTGDS, ITIH2, QSOX2, ANK1, MGAT3, SRRT, CD63, PI16, SOD3, GAPDH, CSPG5, KPNA4, CLIC1, VTN, BAG6, MAPRE2, PPP1R2B, FBN2, KNG1, ATG4A, APOC3, IGFBP4, CORO1B, VASP, RPN2, CCN5, AXL, ADPRS, CIDEB, CELSR1, PIGR, BLVRA, HSPA4, THBS4, ABRACL, LRRK2, EIF2B5, LUC7L2, C4BPA, PCDH18, GMPR, CMPK1, PLCB3, GSTM1, RRBP1, CPVL, SASH3, TRIP10, MYH10, CSNK2A1, MANF, GLTP, PTPN7, TAGLN, FMOD, FBN1, NFKB1, PSMD13, CANX, KRT6B, RPS12, LDLR, VAV1, CCDC88B, BIN1, ITIH1, FASN, GRHPR, ANGPTL8, MAP2K4, PCOLCE, TNPO2, EHD3, PFAS, MYOC, FEN1, KRT4, CHMP4A, PPP2R1B, ASPSCR1, SYNE1, CD302, H1-4, MMP7, ANGPTL2, PITHD1, TFR2, ABHD14A, PSMD7, CDH2, ACTG1, LAMB2, PRKCB, SNX27, NAP1L4, NRXN1, EPX, VTA1, CLIC6, PDCD5, MADCAM1, HSP90B1, ECM1, PROC, SCN3B, ATP6AP2, KRT83, ADAMTS13, SPTBN1, PSMD8, PCK2, USP5, FREM2, COL14A1, GTPBP1, POMGNT1, C7, UBB, ITGAM, ATXN3, SF3A1, PRKAR2B, H2BC11, BMP1, ATRN, RETN, IFI6, UBE2O, FNBP1, COPS5, THOP1, ISM1, STC2, ADAMTSL2, DCN, MYL3, PKP1, PBXIP1, PMVK, APP, TLN1, ILF3, SF3B1, TRA2B, CPQ, SUMO3, FLG2, HTT, EIF6, SFRP1, HP1BP3, KRT77, C16orf89, TINAGL1

Column: Data_Sheet_1.xlsx-Supp_Table_7-Unnamed_1; Data_Sheet_2.docx-0-Supplementary_Table_1_34_candidate_proteins_were_obtained_after_intersecting_with_the_depression_database_MENDA_http_menda_cqmu_edu_cn_1
Genes (34): FTH1, NID2, FST, SPP1, RPL29, HECTD3, BST1, NCS1, RPS17, CCDC126, FTO, GOLM1, LAMTOR1, ADSL, VPS26B, MVP, TNC, EIF2S1, RPS13, ESD, PDE12, ACBD3, LRP2, RPS25, CSNK1A1, COL6A1, A2M, NPL, CLTC, AMPD3, ACTR1A, GFUS, ATP6V1A, ORM1

Column: Data_Sheet_1.xlsx-Sheet2-Table_S8_Multivariable-adjusted_logistic_regression_for_the_relationship_of_VaD_and_HECTD3_NID2_FTO_GOLM1_and_NPL
Genes (5): HECTD3, FTO, NPL, GOLM1, NID2
